Paper: PMC11737592
Source: Rummagene, which extracts columns of genes from supplementary tables. Genes are given as human symbols even where the study used another organism, and not in the table's order.

Column: nihms-2039832.nxml-Table_2-Gene
Genes (12): ACTA2, COL3A1, FBN1, FLNA, LOX, MYH11, MYLK, PRKG1, SMAD3, SMAD4, TGFB2, TGFB3
